Paper: PMC5225856
Gene lists read by software from the paper's tables and supplementary files (Rummagene). Names were converted to human gene symbols, whatever the organism studied; row order is not kept.

Column: srep40319-s3.xls-工作表1-Supplementary_Table_S2_Candidate_genes_list
Caption: Supplementary Table S2
Genes (411): ABCA1, ABCB1, ABCB4, ADGRV1, ADRA1A, ADRA1B, ADRA1D, ADRA2A, ADRA2B, ADRA2C, ADRB1, ADRB2, ADRB3, ADSL, AGL, ALDH7A1, ANK2, ANK3, AP4M1, APOE, ARHGEF9, ART1, ARX, ASAH1, ATP1A2, ATP6AP2, ATXN1, AUTS2, BDNF, BSND, C3, CACNA1A, CACNA1B, CACNA1C, CACNA1D, CACNA1E, CACNA1F, CACNA1G, CACNA1H, CACNA1I, CACNA1S, CACNA2D1, CACNA2D2, CACNA2D3, CACNA2D4, CACNB1, CACNB2, CACNB3, CACNB4, CACNG1, CACNG2, CACNG3, CACNG4, CACNG5, CACNG6, CACNG7, CACNG8, CALHM1, CAMSAP2, CANX, CASR, CDKL5, CHD2, CHRNA1, CHRNA10, CHRNA2, CHRNA3, CHRNA4, CHRNA5, CHRNA6, CHRNA7, CHRNA9, CHRNB1, CHRNB2, CHRNB3, CHRNB4, CHRND, CHRNE, CHRNG, CLCN1, CLCN2, CLCN3, CLCN4, CLCN5, CLCN6, CLCN7, CLCNKA, CLCNKB, CLN3, CLN5, CLN6, CLN8, CNR1, CNR2, CNTNAP2, CNTNAP4, CPA6, CRH, CSTB, CTSD, CYFIP1, CYFIP2, CYP2C9, DOCK2, DRD1, DRD2, DRD3, DRD4, DRD5, EFHC1, ELP4, EPM2A, ESRRA, EYS, FAM131A, FGF11, FOLR1, FOXG1, FOXI1, GABBR1, GABBR2, GABRA1, GABRA2, GABRA3, GABRA4, GABRA5, GABRA6, GABRB1, GABRB2, GABRB3, GABRD, GABRE, GABRG1, GABRG2, GABRG3, GABRP, GABRQ, GABRR1, GABRR2, GABRR3, GALNT11, GAMT, GATM, GCOM1, GIGYF2, GJA8, GLRA1, GLRA2, GLRA3, GLRB, GOSR2, GRIA1, GRIA2, GRIA3, GRIA4, GRID1, GRID2, GRIK1, GRIK2, GRIK3, GRIK4, GRIK5, GRIN1, GRIN2A, GRIN2B, GRIN2C, GRIN2D, GRIN3A, GRIN3B, GRINA, GRIP1, GRM1, GRM2, GRM3, GRM4, GRM5, GRM6, GRM7, GRM8, HAX1, HCN1, HCN2, HCN3, HCN4, HTR1A, HTR1B, HTR1D, HTR1E, HTR1F, HTR2A, HTR2B, HTR2C, HTR3A, HTR3B, HTR3C, HTR3D, HTR3E, HTR4, HTR5A, HTR6, HTR7, IER3IP1, KCNA1, KCNA10, KCNA2, KCNA3, KCNA4, KCNA5, KCNA6, KCNA7, KCNAB1, KCNAB2, KCNAB3, KCNB1, KCNB2, KCNC1, KCNC2, KCNC3, KCNC4, KCND1, KCND2, KCND3, KCNE1, KCNE2, KCNE3, KCNE4, KCNE5, KCNF1, KCNG1, KCNG2, KCNG3, KCNG4, KCNH1, KCNH2, KCNH3, KCNH4, KCNH5, KCNH6, KCNH7, KCNH8, KCNIP1, KCNJ1, KCNJ10, KCNJ11, KCNJ12, KCNJ13, KCNJ14, KCNJ15, KCNJ16, KCNJ2, KCNJ3, KCNJ4, KCNJ5, KCNJ6, KCNJ8, KCNJ9, KCNK1, KCNK10, KCNK12, KCNK13, KCNK15, KCNK16, KCNK17, KCNK18, KCNK2, KCNK3, KCNK4, KCNK5, KCNK6, KCNK7, KCNK9, KCNMA1, KCNMB1, KCNMB2, KCNMB3, KCNMB4, KCNN1, KCNN2, KCNN3, KCNN4, KCNQ1, KCNQ2, KCNQ3, KCNQ4, KCNQ5, KCNRG, KCNS1, KCNS2, KCNS3, KCNT1, KCNT2, KCNU1, KCNV1, KCNV2, KCTD7, KLHL9, LGI1, LGI2, LGI3, LGI4, MAPK1, MAPK10, MBD5, MDFI, MECP2, MEF2C, MFSD8, MINK1, MSRA, MYH1, MYH2, MYH3, NDE1, NEGR1, NHLRC1, NKD2, NPY, NRXN1, OPRD1, OPRK1, OPRL1, OPRM1, P2RX1, P2RX2, P2RX3, P2RX4, P2RX5, P2RX6, P2RX7, P2RY1, P2RY10, P2RY11, P2RY12, P2RY13, P2RY14, P2RY2, P2RY8, PCDH19, PDYN, PLCB1, PNKP, PNPLA4, PNPO, POLG, PPT1, PRICKLE1, PRICKLE2, PRKACA, PRNP, PRODH, PRRT2, PSMD1, PTK2B, RASEF, RXRA, RYR1, RYR2, RYR3, SCARB2, SCN10A, SCN11A, SCN1A, SCN1B, SCN2A, SCN2B, SCN3A, SCN3B, SCN4A, SCN4B, SCN5A, SCN7A, SCN8A, SCN9A, SCNM1, SCNN1A, SCNN1B, SCNN1D, SCNN1G, SERPINI1, SEZ6L2, SIPA1L1, SLC12A5, SLC25A22, SLC25A25, SLC2A1, SLC6A4, SLC9A6, SLITRK6, SNIP1, SNX25, SPECC1, SPTAN1, SRPX2, ST3GAL5, STRADA, STXBP1, SYN1, TBC1D24, TCF4, TPP1, TRAPPC10, TSC1, TSC2, UBB, UBE3A, UBQLN4, UGT1A4, UGT1A6, UNC45B, WWC1, ZEB2

Column: srep40319-s3.xls-工作表1-Unnamed_1
Caption: Supplementary Table S2
Genes (85): ADGRV1, ADSL, ALDH7A1, ARHGEF9, ARX, ASAH1, ATP6AP2, ATXN1, CACNA1D, CACNA1H, CACNB4, CASR, CDKL5, CHD2, CHRNA2, CHRNA4, CHRNB2, CLCN2, CLN3, CLN5, CLN6, CLN8, CNTNAP2, CPA6, CSTB, CTSD, EFHC1, EPM2A, GABRA1, GABRB3, GABRD, GABRG2, GAMT, GOSR2, GRIN2A, GRM1, HCN1, IER3IP1, KCNA1, KCNC3, KCND3, KCNJ10, KCNJ11, KCNMA1, KCNQ2, KCNQ3, KCNT1, KCTD7, LGI1, MBD5, MECP2, MEF2C, MFSD8, NHLRC1, PCDH19, PDYN, PLCB1, PNKP, PNPO, POLG, PPT1, PRICKLE1, PRICKLE2, PRRT2, SCARB2, SCN1A, SCN1B, SCN4A, SCN8A, SCN9A, SLC25A22, SLC2A1, SLC9A6, SNIP1, SPTAN1, SRPX2, ST3GAL5, STRADA, STXBP1, SYN1, TBC1D24, TPP1, TSC1, TSC2, UBE3A

Column: srep40319-s3.xls-工作表1-Unnamed_2
Caption: Supplementary Table S2
Genes (129): ADGRV1, ADRA1A, ADRA1B, ADRA1D, ADRA2A, ADRA2B, ADRA2C, ADRB1, ADRB2, ADRB3, CASR, CHRNA1, CHRNA10, CHRNA2, CHRNA3, CHRNA4, CHRNA5, CHRNA6, CHRNA7, CHRNA9, CHRNB1, CHRNB2, CHRNB3, CHRNB4, CHRND, CHRNE, CHRNG, CNR1, CNR2, DRD1, DRD2, DRD3, DRD4, DRD5, ESRRA, FOLR1, GABBR1, GABBR2, GABRA1, GABRA2, GABRA3, GABRA4, GABRA5, GABRA6, GABRB1, GABRB2, GABRB3, GABRD, GABRE, GABRG1, GABRG2, GABRG3, GABRP, GABRQ, GABRR1, GABRR2, GABRR3, GLRA1, GLRA2, GLRA3, GLRB, GRIA1, GRIA2, GRIA3, GRIA4, GRID1, GRID2, GRIK1, GRIK2, GRIK3, GRIK4, GRIK5, GRIN1, GRIN2A, GRIN2B, GRIN2C, GRIN2D, GRIN3A, GRIN3B, GRINA, GRIP1, GRM1, GRM2, GRM3, GRM4, GRM5, GRM6, GRM7, GRM8, HTR1A, HTR1B, HTR1D, HTR1E, HTR1F, HTR2A, HTR2B, HTR2C, HTR3A, HTR3B, HTR3C, HTR3D, HTR3E, HTR4, HTR5A, HTR6, HTR7, OPRD1, OPRK1, OPRL1, OPRM1, P2RX1, P2RX2, P2RX3, P2RX4, P2RX5, P2RX6, P2RX7, P2RY1, P2RY10, P2RY11, P2RY12, P2RY13, P2RY14, P2RY2, P2RY8, RXRA, RYR1, RYR2, RYR3

Column: srep40319-s3.xls-工作表1-Unnamed_3
Caption: Supplementary Table S2
Genes (11): ADGRV1, CASR, CHRNA2, CHRNA4, CHRNB2, GABRA1, GABRB3, GABRD, GABRG2, GRIN2A, GRM1

Column: srep40319-s3.xls-工作表1-Unnamed_4
Caption: Supplementary Table S2
Genes (147): CACNA1A, CACNA1B, CACNA1C, CACNA1D, CACNA1E, CACNA1F, CACNA1G, CACNA1H, CACNA1I, CACNA1S, CACNA2D1, CACNA2D2, CACNA2D3, CACNA2D4, CACNB1, CACNB2, CACNB3, CACNB4, CACNG1, CACNG2, CACNG3, CACNG4, CACNG5, CACNG6, CACNG7, CACNG8, CLCN1, CLCN2, CLCN3, CLCN4, CLCN5, CLCN6, CLCN7, CLCNKA, CLCNKB, KCNA1, KCNA10, KCNA2, KCNA3, KCNA4, KCNA5, KCNA6, KCNA7, KCNAB1, KCNAB2, KCNAB3, KCNB1, KCNB2, KCNC1, KCNC2, KCNC3, KCNC4, KCND1, KCND2, KCND3, KCNE1, KCNE2, KCNE3, KCNE4, KCNE5, KCNF1, KCNG1, KCNG2, KCNG3, KCNG4, KCNH1, KCNH2, KCNH3, KCNH4, KCNH5, KCNH6, KCNH7, KCNH8, KCNIP1, KCNJ1, KCNJ10, KCNJ11, KCNJ12, KCNJ13, KCNJ14, KCNJ15, KCNJ16, KCNJ2, KCNJ3, KCNJ4, KCNJ5, KCNJ6, KCNJ8, KCNJ9, KCNK1, KCNK10, KCNK12, KCNK13, KCNK15, KCNK16, KCNK17, KCNK18, KCNK2, KCNK3, KCNK4, KCNK5, KCNK6, KCNK7, KCNK9, KCNMA1, KCNMB1, KCNMB2, KCNMB3, KCNMB4, KCNN1, KCNN2, KCNN3, KCNN4, KCNQ1, KCNQ2, KCNQ3, KCNQ4, KCNQ5, KCNRG, KCNS1, KCNS2, KCNS3, KCNT1, KCNT2, KCNU1, KCNV1, KCNV2, KCTD7, SCN10A, SCN11A, SCN1A, SCN1B, SCN2A, SCN2B, SCN3A, SCN3B, SCN4A, SCN4B, SCN5A, SCN7A, SCN8A, SCN9A, SCNM1, SCNN1A, SCNN1B, SCNN1D, SCNN1G

Column: srep40319-s3.xls-工作表1-Unnamed_5
Caption: Supplementary Table S2
Genes (19): CACNA1D, CACNA1H, CACNB4, CLCN2, KCNA1, KCNC3, KCND3, KCNJ10, KCNJ11, KCNMA1, KCNQ2, KCNQ3, KCNT1, KCTD7, SCN1A, SCN1B, SCN4A, SCN8A, SCN9A

Column: srep40319-s3.xls-工作表1-Unnamed_6
Caption: Supplementary Table S2
Genes (31): ADSL, AGL, ALDH7A1, ART1, ASAH1, ATP1A2, ATP6AP2, CPA6, CTSD, CYP2C9, ELP4, GALNT11, GAMT, GATM, MAPK1, MAPK10, MINK1, MSRA, NHLRC1, PLCB1, PNKP, PNPLA4, PNPO, POLG, PPT1, PRKACA, PRODH, PTK2B, ST3GAL5, TPP1, UBE3A

Column: srep40319-s3.xls-工作表1-Unnamed_7
Caption: Supplementary Table S2
Genes (16): ADSL, ALDH7A1, ASAH1, ATP6AP2, CPA6, CTSD, GAMT, NHLRC1, PLCB1, PNKP, PNPO, POLG, PPT1, ST3GAL5, TPP1, UBE3A

Column: srep40319-s3.xls-工作表1-Unnamed_8
Caption: Supplementary Table S2
Genes (104): ABCA1, ABCB1, ABCB4, ANK2, ANK3, AP4M1, APOE, ARHGEF9, ARX, ATXN1, AUTS2, BDNF, BSND, C3, CALHM1, CAMSAP2, CANX, CDKL5, CHD2, CLN3, CLN5, CLN6, CLN8, CNTNAP2, CNTNAP4, CRH, CSTB, CYFIP1, CYFIP2, DOCK2, EFHC1, EPM2A, EYS, FAM131A, FGF11, FOXG1, FOXI1, GCOM1, GIGYF2, GJA8, GOSR2, HAX1, HCN1, HCN2, HCN3, HCN4, IER3IP1, KLHL9, LGI1, LGI2, LGI3, LGI4, MBD5, MDFI, MECP2, MEF2C, MFSD8, MYH1, MYH2, MYH3, NDE1, NEGR1, NKD2, NPY, NRXN1, PCDH19, PDYN, PRICKLE1, PRICKLE2, PRNP, PRRT2, PSMD1, RASEF, SCARB2, SERPINI1, SEZ6L2, SIPA1L1, SLC12A5, SLC25A22, SLC25A25, SLC2A1, SLC6A4, SLC9A6, SLITRK6, SNIP1, SNX25, SPECC1, SPTAN1, SRPX2, STRADA, STXBP1, SYN1, TBC1D24, TCF4, TRAPPC10, TSC1, TSC2, UBB, UBQLN4, UGT1A4, UGT1A6, UNC45B, WWC1, ZEB2

Column: srep40319-s3.xls-工作表1-Unnamed_9
Caption: Supplementary Table S2
Genes (39): ARHGEF9, ARX, ATXN1, CDKL5, CHD2, CLN3, CLN5, CLN6, CLN8, CNTNAP2, CSTB, EFHC1, EPM2A, GOSR2, HCN1, IER3IP1, LGI1, MBD5, MECP2, MEF2C, MFSD8, PCDH19, PDYN, PRICKLE1, PRICKLE2, PRRT2, SCARB2, SLC25A22, SLC2A1, SLC9A6, SNIP1, SPTAN1, SRPX2, STRADA, STXBP1, SYN1, TBC1D24, TSC1, TSC2

Column: srep40319-s4.xls-Sheet1-Unnamed_14
Caption: Supplementary Table S3
Genes (107): ABCA1, ABCD1, ADGRV1, ADRA2A, ADRA2B, ARFGEF2, ART1, ASAH1, ATP7A, ATXN1, BDNF, BSND, CACNA1B, CACNA1E, CACNA1F, CACNA1H, CACNA1I, CACNA2D1, CACNB1, CACNG5, CANX, CDKL5, CHD2, CHRNA3, CHRND, CLCN1, CLCN4, CLCN6, CLCNKA, CPA6, CYP2C9, CYP3A4, DBH, DRD3, EFHC1, ELP4, EPHX1, EYS, GABRA4, GABRE, GABRG2, GABRP, GRIA4, GRIN3B, GRIP1, GRM2, GRM3, GRM6, GRM7, HLA-A, HLA-B, HTR1E, HTR3E, HTR4, HTR5A, KCNAB2, KCNG4, KCNH2, KCNH6, KCNH7, KCNH8, KCNJ10, KCNJ14, KCNJ2, KCNJ3, KCNJ9, KCNK10, KCNK6, KCNMA1, KCNN4, KCNQ3, KCNQ5, KCNS1, MAPK1, MECP2, MINK1, MYH1, MYH2, NKD2, P2RX7, P2RY10, P2RY11, PNPLA4, POLG, PRODH, PTK2B, RYR1, RYR2, RYR3, SCN10A, SCN11A, SCN1A, SCN3B, SCN4A, SCN5A, SCN7A, SCN9A, SCNN1B, SLC2A1, STXBP1, TBC1D24, TRAPPC10, TSC2, UGT1A4, UGT1A6, VPS13A, YWHAE
